Paper: PMC7952401
Source: Rummagene, which extracts columns of genes from supplementary tables. Genes are given as human symbols even where the study used another organism, and not in the table's order.

Column: 41598_2021_85000_MOESM10_ESM.csv--genesymbol
Caption: untranslated regions and the coding sequence of the hub genes were identified (Supplementary Table **10**)  Supplementary Table 10
Genes (17): CCL21, S1PR3, IDH1, GAL, GSTK1, UBB, CCR2, ACOX1, GNG2, CCR7, NUDT19, UBC, GNB5, CXCL8, GNAI2, UBE2D2, IDE

Column: 41598_2021_85000_MOESM16_ESM.xlsx-Sheet1-Gene
Caption: showed significant differences in expression between the four groups (p < 0.05) (Supplementary Table **16**)  Supplementary Table 16
Genes (6): NPY4R, CXCR1, CXCL8, CXCR2, C5AR1, GAL

Column: 41598_2021_85000_MOESM9_ESM.xlsx-Sheet1-node1
Caption: genes, which were then used to construct a PPI network (Fig. 4, Supplementary Table **9**)  Supplementary Table 9
Genes (39): SRC, PEX10, PECR, UBC, GNB5, PEX14, C5AR1, CCL21, GSTK1, ADORA1, NUDT19, CCR2, S1PR3, CXCR5, CAT, DHRS4, HSD17B4, SAA1, UBE2D2, ACOX1, UBB, CXCR1, GAL, CXCR2, EHHADH, IDE, CRAT, P2RY13, GNPAT, IDH1, CCR7, C3, GNAI2, CCL19, NPY4R, CXCL13, GNG2, JUP, CXCL8

Column: 41598_2021_85000_MOESM9_ESM.xlsx-Sheet1-node2
Caption: genes, which were then used to construct a PPI network (Fig. 4, Supplementary Table **9**)  Supplementary Table 9
Genes (37): IDH1, C5AR1, EHHADH, NPY4R, CCR7, CXCR1, CXCL13, GNB5, P2RY13, S1PR3, CCL19, SRC, ECH1, GNG2, ACOX1, UBE2D2, PECR, CRAT, IDE, PEX14, C3, GNPAT, DHRS4, UBB, HSD17B4, CXCL8, GSTK1, NUDT19, CXCR2, GAL, CCL21, CAT, PEX10, CXCR5, CCR2, ADORA1, GNAI2

Column: 41598_2021_85000_MOESM4_ESM.xlsx-Sheet1-Gene_id
Caption: The 91**4**  Supplementary Table 4
Genes (413): RNF183, RAB27A, DMBT1, NUDT7, HMGB1, LCN2, CCR2, CLDN14, CCN1, MAFA, CALM3, CCL4, IL1RN, CLDN12, IL1B, GM2A, SLC6A19, KCND3, S1PR2, APOL1, NR2F1, CST3, RNF175, IDE, HSD17B4, SMAD2, IL26, IMPDH1, CXCR6, ACTN4, RELA, FPR2, PRSS22, WAS, SST, FPR3, HDAC1, STRIP2, HCAR3, GPR18, A2M, ECH1, LYPD5, CPXM1, TNF, SMAD3, C4BPB, PTGS2, MT-CO2, CTNNB1, RDH5, CX3CL1, HCAR2, TNC, PTPN6, C2, SLC5A11, DEFB1, KIF5C, NFKB1, PECR, ACOT2, CHRDL2, EPN3, ALDH1A2, GPSM3, CXCL1, COL7A1, AQP9, SUCNR1, LY6E, CCL11, BEAN1, F5, C3AR1, CCL2, CD3G, TIMP1, ATG16L1, CRAT, FMN2, IKBKG, CLEC5A, CTNND1, DUOXA1, PKP3, SPNS2, ASS1, SLC6A14, CLEC6A, MUC20, CLEC7A, SIAE, DCN, S1PR4, DOC2B, DUOX2, CXCR3, TNFAIP6, AQP8, PDZK1IP1, CCT8, FAM151A, TRIM29, CCR7, CTNNA1, COX4I2, TRIM40, SMAD7, DAO, IL17A, OPRL1, IDH1, EPHX2, RXRA, GNB5, MAPK3, GRIN3A, GDI2, ZBP1, SRGN, ANXA1, PROS1, GPSM2, APP, CXCL17, FERMT3, MUC13, GGH, REG1A, UBE2D2, CIBAR2, LAMC2, IL18R1, SRC, REG4, OSCAR, GNB1, AGER, FCGR3B, CDH6, UBC, EHHADH, SLC22A5, PDPN, CD55, CNN2, GNPAT, DUOXA2, FRK, RBM24, TIMP2, PRKCD, CARD9, MMP2, FAP, NPY4R, MUC3A, ACKR3, SMAD4, CTSD, KRT7, VCL, CXCL2, HSPG2, COL15A1, PDZK1, STAT3, CXCR1, CCR4, CLCN5, GZMB, S100A3, TGFB2, MMRN1, TWIST1, IL18RAP, CYP3A4, GPR39, CSF2, GRHL3, S1PR1, OSM, ITGB3, DOCK2, SPARC, DSP, SERPINE1, ENKUR, CXCR5, KRT80, CD40, STAT4, CASP5, CDH3, SAA2, AKT1, CYGB, SOCS3, CD44, APLNR, CHI3L1, CSTA, ZC3H12A, GPR183, IL11, SAA1, ADORA1, PI3, PDGFB, C3, CXCL11, PRKCA, CLU, MMP3, VEGFA, MYD88, TYK2, IGF2, BDNF, MZB1, CD300E, SDC1, LPAR5, CSF3, ALPI, RDH10, NID1, CDH1, HPS1, ACTN1, PEX10, TNFSF15, CCR8, IL1R1, CAT, CTSK, HSD3B1, KRT6B, CDH5, CTSH, CLDN2, CALM1, ABCB1, P2RY10, DNAJC3, GLYATL3, TGFB1, LYPD1, SELE, GNG2, COL18A1, EVPL, CLDN23, IRAK2, OLFM4, CNR1, GSTK1, CXCR2, TMEM158, MMP7, CDH13, MMP12, GPR132, PTAFR, DNASE1L1, SACK1A, GAL, CLDN1, CYP2S1, ALDOA, GPR3, IL10RB, NFKB2, C5AR1, CCL21, CXCL9, CCL19, CHAC1, CXCR4, IL1A, PLAU, PNLIPRP2, GPR25, MMP9, GNGT2, PLAUR, S100A12, HMGCL, IRAK3, BMAL2, ASL, C2CD4A, JUP, EGFR, PLAT, SERPINE2, TCN1, ZBED2, IDO1, CXCL5, DHRS4, CLDN4, DHRS3, TOLLIP, IRF5, CFP, ERP44, P2RY14, NOD2, TNFRSF1B, TOR4A, GNG11, ITGAV, MYEOV, WWTR1, CDH17, LTF, SERPINB5, SLC22A17, PRKG2, PPARA, CLOCK, SP1, CNR2, BCO1, SYT12, CDH22, CD3E, CXCL8, CTSA, LRP1, AOC1, MMP10, PLA2G12B, UBB, P2RY13, IL17C, FOSL1, CXCL13, CCR5, UGT2B10, IL13RA2, S1PR3, PPBP, GAS6, MMP1, VWF, FAT1, NOS2, NPAS2, GPSM1, TNFAIP3, HGF, IFNG, ITGB5, IL12RB1, CTSC, CTSS, PROK2, SERPING1, ACOX1, CCR1, SPAG4, CLDN8, CXCL10, CXCL6, TTR, FOXQ1, TNIP3, FPR1, NUDT19, DIO3, S100A8, CLDN7, IL1RAP, LYPD8, FCGR2A, CLDN3, LRG1, C4BPA, KRT6A, STAT6, CLEC4E, MAPK1, JAK2, AGT, LAMB3, MDFI, GCG, JSRP1, CALM2, PGLYRP1, GNAI2, CD3D, IL6, RND1, PEX14, GLRA2, VEGFC, EGR3, ADRA2A, C4A, GLYATL1, C4B, VSIG1, RIMS4, CDH11, IL23R, DEFB4A, CFI, THY1, TNFSF14

Column: 41598_2021_85000_MOESM13_ESM.xlsx-Sheet1-TF
Caption: of the hub genes were identified (Supplementary Table 10). Analysis of the miRNA-expression dataset GSE**13**  Supplementary Table 13
Genes (51): RELB, ATF4, PPARA, TRERF1, NFKB1, CEBPD, HIF1A, ETS2, HDAC1, RARA, STAT6, JUN, EGR1, CEBPB, DDIT3, STAT3, PPARD, FOSB, EGR3, RXRA, TAF1, NR4A2, ZNF300, HSF1, XBP1, ETV1, KLF2, NFKBIA, IKBKB, ING4, FOS, DEK, PPARG, ELF4, SP1, DNMT3A, NRF1, VDR, EPAS1, NFKB2, USF2, CEBPA, ZFP36, EP300, ERG, SPI1, NFE2L2, SP3, HDAC2, SFPQ, RELA

Column: 41598_2021_85000_MOESM13_ESM.xlsx-Sheet1-Target
Caption: of the hub genes were identified (Supplementary Table 10). Analysis of the miRNA-expression dataset GSE**13**  Supplementary Table 13
Genes (18): SRC, UBC, CXCR5, SAA1, CCL19, C3, IDE, CXCL8, CCL21, CCR2, CCR7, UBB, CXCR2, ACOX1, CXCR1, ADORA1, JUP, CAT
